Paper: PMC2956732
Source: Rummagene, which extracts columns of genes from supplementary tables. Genes are given as human symbols even where the study used another organism, and not in the table's order.

Column: 1476-4598-9-264.nxml--interaction_partners; 1476-4598-9-264.nxml--interaction_in_Y2H
Caption: Next, we analyzed the distinct tumor suppressive features associated with RASSF**2**  Summary of interaction analysesRASSF1ARASSF2RASSF3RASSF4RASSF5A(V4)RASSF5CRASSF6WW45
Genes (6): RASSF1, RASSF2, RASSF3, RASSF4, RASSF6, SAV1
